Paper: PMC8088210
Source: Rummagene, which extracts columns of genes from supplementary tables. Genes are given as human symbols even where the study used another organism, and not in the table's order.

Column: peerj-09-11273-s005.txt--1
Caption: All differentially expressed genes in the four databases  Click here for additional data file
Genes (142): ACAA1, ACSL1, ACSL4, ACSM3, ACSM5, AFM, AKR1B10, AKR1D1, AKR7A3, ALDH8A1, ANXA10, APOC4, APOF, AQP9, ASPM, AURKA, BBOX1, BCHE, BHMT, C6, C7, C9, CAP2, CCN1, CCNB2, CD14, CDC20, CDHR2, CDKN3, CETP, CHST4, CLEC1B, CPEB3, CRHBP, CSAD, CTH, CXCL12, CYP1A2, CYP26A1, CYP2C8, CYP2C9, CYP2E1, CYP39A1, CYP3A4, CYP4A11, CYP4F2, DCN, DNAJC12, DNASE1L3, ECM1, EGR1, ENO3, F9, FAM13A, FBP1, FCN2, FCN3, FOS, FOSB, FTCD, FXYD1, GBA3, GCGR, GHR, GLS2, GLYAT, GNMT, GPC3, GSTZ1, HAMP, HAO2, HGFAC, ID1, IGF1, IGFALS, KLKB1, KMO, LCAT, LECT2, LY6E, MARCO, MASP2, MBL2, MCM2, MCM6, MDK, MELK, MT1F, MT1G, MT1M, MT1X, MUC13, NAT2, NCAPG, NNMT, NUSAP1, OGDHL, PAMR1, PCK1, PEMT, PHGDH, PHLDA1, PLAAT3, PLAC8, PLVAP, PON1, PRC1, PROZ, PTH1R, PTTG1, PZP, RACGAP1, RCAN1, RCL1, RDH16, RDH5, REG3A, RETREG1, RFC4, RND3, SAA4, SDS, SHBG, SKAP1, SLC10A1, SLC22A1, SLC27A5, SLCO1B3, SOCS2, SPINK1, SPP2, SQLE, SRD5A2, STEAP3, TAT, TCIM, TDO2, TOP2A, TXNRD1, UPB1, VIPR1, ZGPAT
